Paper: PMC8902245 (part 1 of 2)
Source: Rummagene, which extracts columns of genes from supplementary tables. Genes are given as human symbols even where the study used another organism, and not in the table's order.

Column: Table_2.xlsx-Sheet1-Supplementary_Table2_geneSummary_for_Tissue-NSCLC_n_199
Caption: Click here for additional data file
Genes (46): ALK APC ATM BRAF CDA CDKN2A CTNNB1 DPYD EGFR ERBB2 ERCC1 ESR1 ESR2 FBXW7 FGFR2 FGFR3 FOXL2 GNA11 HRAS IDH1 IDH2 KDR KIT KRAS MAP2K1 MET MSH3 MTHFR MTOR NOS3 NQO1 NRAS NTRK1 OBSCN PDGFRA PIK3CA POLR1G RB1 RET SMAD4 SMO STK11 TERT TP53 VHL XRCC1

Column: Table_2.xlsx-Sheet1-Supplementary_Table2_geneSummary_for_cfDNA-NSCLC_n_125; Table_4.xlsx-Sheet1-Supplementary_Table4_geneSummary_for_cfDNA-LUAD_n_22
Caption: Click here for additional data file
Genes (33): AKT1 ALK APC ATM BRAF CDA CDKN2A CMPK1 CTNNB1 DPYD EGFR ERBB2 FBXW7 FGFR3 HRAS IDH1 JAK2 KDR KIT KRAS MET NOS3 NQO1 NTRK1 PIK3CA POLR1G RB1 RET SMAD4 STK11 TERT TP53 VHL

Column: Table_4.xlsx-Sheet1-Supplementary_Table4_geneSummary_for_Tissue-LUAD_n_176
Caption: Click here for additional data file
Genes (44): ALK APC ATM BRAF CDA CDKN2A CTNNB1 DPYD EGFR ERBB2 ERCC1 ESR1 ESR2 FBXW7 FGFR3 FOXL2 GNA11 HRAS IDH1 IDH2 KDR KIT KRAS MAP2K1 MET MSH3 MTOR NOS3 NQO1 NRAS NTRK1 OBSCN PDGFRA PIK3CA POLR1G RB1 RET SMAD4 SMO STK11 TERT TP53 VHL XRCC1

Column: Table_4.xlsx-Sheet1-Supplementary_Table4_geneSummary_for_Tissue-LUSC_n_102
Caption: Click here for additional data file
Genes (13): CDKN2A DPYD EGFR FGFR2 KDR KIT MTHFR NRAS PIK3CA POLR1G RB1 TERT TP53

Column: Table_4.xlsx-Sheet1-Supplementary_Table4_geneSummary_for_cfDNA-LUSC_n_23
Caption: Click here for additional data file
Genes (9): EGFR IDH1 KIT KRAS PIK3CA POLR1G RB1 TERT TP53

Column: Table_1.xlsx-Sheet1-Supplementary_Table1_The_panel_of_95_known_cancer_genes_for_NGS
Caption: Click here for additional data file
Genes (15): ABCB1 ATM CDKN2A EGFR FBXW7 GGH IDH1 KIT MTOR NQO1 OBSCN RB1 SLC29A1 TERT VHL

Column: Table_1.xlsx-Sheet1-Unnamed_1
Caption: Click here for additional data file
Genes (13): ABCC4 CMPK1 DCK ERBB2 GNA11 IDH2 KRAS MTRR NRAS SMAD4 TENT4A TP53 XPC

Column: Table_1.xlsx-Sheet1-Unnamed_2
Caption: Click here for additional data file
Genes (14): AKT1 C8orf34 CSF1R DDR2 ERBB4 GNAQ JAK1 MAP2K1 NCF4 NT5C2 PDGFRA SMO TPMT XRCC1

Column: Table_1.xlsx-Sheet1-Unnamed_3
Caption: Click here for additional data file
Genes (14): CBR3 CTNNB1 DHFR ERCC1 FOLR3 GNAS JAK2 MED12 NOS3 PIK3CA POLR1G RRM1 SOD2 TYMS

Column: Table_1.xlsx-Sheet1-Unnamed_4
Caption: Click here for additional data file
Genes (14): APC CDA CYBA DPYD ESR1 FOXL2 GSTP1 JAK3 MET MSH3 PTEN SEMA3C SRC UGT1A1

Column: Table_1.xlsx-Sheet1-Unnamed_5
Caption: Click here for additional data file
Genes (14): ATIC CDC5L CYP19A1 DYNC2H1 ESR2 GALNT14 HRAS KDR MTHFR NOTCH2 RAC2 SLC19A1 STK11 UMPS

Column: Table_3.xlsx-Sheet1-Unnamed_6
Caption: Click here for additional data file
Genes (18): ACTB ADAM2 AKT2 ATP5ME BMS1 CAND1 CAV2 CCND1 CDC6 CSTF1 DCBLD1 F7 IMPA1 NTRK1 NUDT1 PAX9 SDHA TERT

Column: Table_3.xlsx-Sheet1-Unnamed_7
Caption: Click here for additional data file
Genes (17): ABCA2 ALDH9A1 APLP1 ARHGEF11 CCR7 CTBP1 CTTN CYP24A1 F10 GNA12 IDO1 MET PDGFA PMP2 PSMA6 SLC6A3 TRIP13

Column: Table_3.xlsx-Sheet1-Unnamed_8
Caption: Click here for additional data file
Genes (20): ABO AP2A2 APCS ATP4A CDK11B CSF3 DGKQ FGF3 GAS6 GPER1 LRRC71 MC3R MYC NKX2-1 PDCD6 PRKAR1B SFRP1 SLC9A3 TPD52 WNT2

Column: Table_3.xlsx-Sheet1-Unnamed_9
Caption: Click here for additional data file
Genes (23): ABCA3 ADCY2 ADGRB1 AHR APOA2 ASCL2 AXL C8G DVL1 ERBB2 FGF4 FGFR3 ING1 LFNG MAFK PCK1 POU5F1B PRORP SLC12A7 ST7 STAR STMN2 TERT

Column: Table_3.xlsx-Sheet1-Unnamed_10
Caption: Click here for additional data file
Genes (27): ADCY2 ANGPT1 ARHGDIG ATP1A2 ATP4B BCKDHA C6 CACNA1B CARS1 CDH4 CHN2 CYC1 GAK GRB7 HEY1 LAMP1 MAD1L1 MEGF6 NKX2-8 NUDT1 PEAR1 PFDN4 PPFIA1 TACC1 TFEC TPPP TRIP13

Column: Table_3.xlsx-Sheet1-Unnamed_11
Caption: Click here for additional data file
Genes (26): ADAM18 ATP1A4 ATP6V1C1 AURKA BLVRB C6 C7 CD81 CHRNA4 CLCN7 CYP11B1 EIF3B ENTPD2 ETV3L EXOC3 FADD GABRD GRK1 IDUA IGFBP4 KLF5 MBIP MRPS28 PDCD6 PDGFA TES

Column: Table_3.xlsx-Sheet1-Unnamed_12
Caption: Click here for additional data file
Genes (25): ACHE ADAM9 ADAP1 C7 C9 CAPNS1 CASQ1 CD151 CEL COL9A3 CYP11B2 DGKB ECI1 FGF19 GNB1 KRT10 LETM1 MDFIC OSGIN2 PAG1 PMS2 PPP2R3C SLC12A7 SOX1 TFAP2C

Column: Table_3.xlsx-Sheet1-Unnamed_13
Caption: Click here for additional data file
Genes (26): ADAR ASH2L ASNS BRMS1L C9 CALB1 CD22 CD48 CDH6 CDKN1C CEP72 CLN5 DNASE1L2 EEF1A2 EEF1D GSDME KRT12 MYL5 PEX10 PRKAR1B SHANK2 SNX16 SUN1 TFDP1 TPPP ZNF217

Column: Table_3.xlsx-Sheet1-Unnamed_14
Caption: Click here for additional data file
Genes (27): AHRR ARNT AZGP1 BAG4 CD79A CDH6 CDH9 COL4A1 COL5A1 COPA CTSD CUL4A E4F1 ETV1 EXOC3 GLI4 INSM2 INTS1 KRT33A MYEOV NPBWR2 PDE6B PRKCZ RAC1 RAE1 RUNX1T1 ZBTB10

Column: Table_3.xlsx-Sheet1-Unnamed_15
Caption: Click here for additional data file
Genes (26): ANO1 BCAS1 BCL9 BRD9 CACNA2D1 CDH10 CDH17 CDH9 CEACAM5 COL4A2 CRP DBH DDHD2 DRD4 EVX1 FSCN1 GFER GML KCNQ2 KRT33B NSD2 PROZ SCNN1D SLC25A21 SNX8 ZFAND1

Column: Table_3.xlsx-Sheet1-Unnamed_16
Caption: Click here for additional data file
Genes (29): AADAC ARHGEF7 CALCR CDH10 CDH12 CEBPA CHMP4C CHRNB2 COX6C DACH1 DUSP8 FCER1A FOXP2 GPR20 HAGH HNRNPA2B1 IRX4 LAMA5 LASP1 LSM1 MIPOL1 MRGPRF MRM2 NELFA SARDH SKI SPO11 ZDHHC11 ZNF12

Column: Table_3.xlsx-Sheet1-Unnamed_17
Caption: Click here for additional data file
Genes (28): ACTL6A AIMP2 CAPZA2 CDC16 CDH12 CDH18 CEBPG CEP72 CKS1B CLPTM1L DCT DECR1 FCER1G FCN1 GET4 GPT HBA1 HOXA1 HRAS MLLT6 MYT1 NSD3 RALGAPA1 RTF2 SLC10A5 TP73 TPCN2 ZNF141

Column: Table_3.xlsx-Sheet1-Unnamed_18
Caption: Click here for additional data file
Genes (26): AGTR1 AHRR CAV1 CDH18 CEACAM3 CLK2 CTNND2 CYP2W1 DPYS FCGR2A FCN2 GPR183 GRINA HBA2 HOXA2 IGF2 LTO1 MAFK NEUROD2 NKD2 NTSR1 SLBP TCIM TNFRSF4 TUBGCP3 ZNF704

Column: Table_3.xlsx-Sheet1-Unnamed_19
Caption: Click here for additional data file
Genes (25): AHSG CAV2 CEACAM7 CTNND2 CTSK DAB2 DNAAF5 EDNRB EXT1 FABP9 FCGR2B FUT7 HBM HOXA3 HSF1 INS MAD1L1 MAEA MMP23B MRPL36 OPRL1 PLEKHA2 PNMT RASA3 RBM38

Column: Table_3.xlsx-Sheet1-Unnamed_20
Caption: Click here for additional data file
Genes (26): APOD ATP11A BRD9 CCDC127 CEACAM4 CHST12 CTSS DAB2 DAP EFNB2 EIF3B FABP12 FCGR3A GEM GRIN1 HBQ1 HOXA4 IRF7 KRIT1 LY6E MED1 MMP23B PCGF3 PSMA7 ZFP64 ZMAT4

Column: Table_3.xlsx-Sheet1-Unnamed_21
Caption: Click here for additional data file
Genes (26): ATR BCHE CD36 CYTH3 DAP DNAH5 DOK5 ECM1 EIF3E ERCC5 FAM20C FCGR3B HBZ HOXA5 KCNQ1 LCN1 LY6H MCF2L PLEKHG4B PSMB3 PTK6 SPON2 TBCB TM2D2 TNFRSF14 ZDHHC11

Column: Table_3.xlsx-Sheet1-Unnamed_22
Caption: Click here for additional data file
Genes (26): ACKR1 AP5Z1 BCHE BCL6 CDK6 CLC DNAH5 EFNA1 F7 FGF10 HOXA6 IGFALS KCNS2 LPCAT1 LSP1 MICALL2 NOTCH1 PLPP5 PMEPA1 PSMD3 RPS21 SLC6A19 SLC9D1 TACC3 TNFRSF18 TONSL

Column: Table_3.xlsx-Sheet1-Unnamed_23
Caption: Click here for additional data file
Genes (26): BCL6 BDH1 CASS4 CFTR CLPTM1L COX6B1 CPLX1 DCUN1D2 EFNA3 F10 FGF10 FYB1 HOXA7 HSPA6 ISG15 KDELR2 LETM2 MATN2 MPG MUC2 PAEP PLEC PSMG3 RARA SLC6A18 SRMS

Column: Table_3.xlsx-Sheet1-Unnamed_24
Caption: Click here for additional data file
Genes (25): ADAP1 ANKRD10 AP1S1 AP2M1 BDH1 CHLSN COX7A1 EFNA4 FGF14 FYB1 GDNF HOXA9 IDO2 LRRC14B MUC6 NBN NDUFB10 NKD2 PLCH2 PTGDS PTK2 RAB22A RPL19 SLC26A1 TAF4

Column: Table_3.xlsx-Sheet1-Unnamed_25
Caption: Click here for additional data file
Genes (24): AP2M1 CLCN2 COL1A2 CYP2A6 ENSA FGFRL1 GDNF GHR GPC5 HOXA10 HTRA4 IQCE KCNJ9 NAP1L4 NME3 ODF1 RAB20 RALGDS RPL8 SLC35E2B SMARCE1 TCEA2 ZBP1 ZFAND2A

Column: Table_3.xlsx-Sheet1-Unnamed_26
Caption: Click here for additional data file
Genes (25): ADAM32 CCDC127 CLCN2 CLDN4 COX19 CP CYP2A7 FCGR1A GAS6 GFUS GHR HMGCS1 HOXA11 KCNJ10 MIMS2 NAXD NME4 PIGG POLR2K RER1 RPL7A SLC67A1 SUN1 TADA2A TPD52L2

Column: Table_3.xlsx-Sheet1-Unnamed_27
Caption: Click here for additional data file
Genes (22): CLDN3 CP CPA3 CYP2A13 FDPS GPR18 HMGCS1 HNF1B HOXA13 IL7R LMX1A NOC2L NTHL1 PCID2 PLEKHG4B RAD21 RXRA TNFRSF6B TSHZ2 UVSSA WIPI2 ZNF7

Column: Table_3.xlsx-Sheet1-Unnamed_28
Caption: Click here for additional data file
Genes (23): CIMIP1 CPA3 CPB1 CUX1 CYP2B6 FLG GPR146 IL6 IL7R ING1 INTS1 LIFR LY9 OR4F3 OSBPL2 PKD1 POLR2L RPL30 SLC6A19 SNAPC4 THRA UPF3A ZNF16

Column: Table_3.xlsx-Sheet1-Unnamed_29
Caption: Click here for additional data file
Genes (23): ARFRP1 ARHGEF16 CARS2 CPB1 CPN2 CYP3A7 EIF2AK1 FMO5 GCNT7 IPO5 ITGB8 LIFR MGST3 MTRR PSCA PSMD13 RPL3L SDC2 SLC49A3 SLC6A18 SURF1 TMEM184A TOP2A

Column: Table_3.xlsx-Sheet1-Unnamed_30
Caption: Click here for additional data file
Genes (23): CBLN4 CPN2 CRYGS CYP2F1 CYP3A4 GBA1 GRTP1 LAMP1 LRRC14B LY6D MEOX2 MPZ MTRR MYO10 PCGF2 RGS19 RNH1 RPS2 SNX8 SPAG1 SSU72 SURF2 TMEM175

Column: Table_3.xlsx-Sheet1-Unnamed_31
Caption: Click here for additional data file
Genes (21): ADPRHL1 CAPN15 CRYGS CTCFL CYP3A5 DGKG ECH1 JRK LIG4 MRM2 MRPL23 MYO10 NDUFS2 NPR3 NPY PIP4K2B STK3 SURF4 TCFL5 UNCX WRAP73

Column: Table_3.xlsx-Sheet1-Unnamed_32
Caption: Click here for additional data file
Genes (23): ADRM1 CYP51A1 DGAT1 DGKG DLG1 ELFN1 FAM209A FBL GET4 GJA5 KLF10 LMO7 MED22 NHLH1 NPR3 OXCT1 RPLP2 SDF4 SP4 SSTR5 TCAP TEX29 TMEM129

Column: Table_3.xlsx-Sheet1-Unnamed_33
Caption: Click here for additional data file
Genes (21): CCZ1 DLD DLG1 DVL3 ETV2 FAM209B GJA8 GPAA1 MXRA8 NIT1 OGFR OXCT1 PCCA RPL23 SCT SPACA7 SURF6 TPSAB1 TRHR TWIST1 ZNF595

Column: Table_3.xlsx-Sheet1-Unnamed_34
Caption: Click here for additional data file
Genes (19): DDR2 DIDO1 DLX5 DNAH11 DVL3 ECT2 FAM53A FOXH1 GPI IL6R INTS11 NR1D1 POU4F1 PRKAA1 RNF216 TALDO1 TRAF2 TRPS1 TSC2

Column: Table_3.xlsx-Sheet1-Unnamed_35
Caption: Click here for additional data file
Genes (21): C1orf159 CHAMP1 DLX6 DNAJC3 ECT2 EHHADH FFAR1 HRH3 ILF2 MED24 PBX1 PRKAA1 PRLR RECQL4 TAX1BP1 TH TSC1 UBE2I UQCRB ZNF721 ZNF853

Column: Table_3.xlsx-Sheet1-Unnamed_36
Caption: Click here for additional data file
Genes (21): AURKAIP1 CYP2W1 DYNC1I1 EHHADH EIF4A2 FFAR3 IVL LRRC14 NPRL3 PFDN2 PRLR PRPF6 PTGER4 RAP2A SKAP2 STARD3 TMEM255B TSPAN4 VAV2 YWHAZ ZNF718

Column: Table_3.xlsx-Sheet1-Unnamed_37
Caption: Click here for additional data file
Genes (19): AXIN1 BRD3 CREB5 DDX52 DNAAF5 EIF4A2 EIF4G1 FFAR2 FZD6 GRK1 KCNN3 MRPL20 PPOX PTGER4 RAD1 SLC26A3 SS18L1 TNNI2 ZNF623

Column: Table_3.xlsx-Sheet1-Unnamed_38
Caption: Click here for additional data file
Genes (18): ATAD3A DUSP14 EIF3H EIF4G1 ELN EPHB3 HNRNPL LHX3 MTG2 NFE2L3 PEX19 PTP4A3 RAD1 RGS11 RNF212 RPL37 TNNT3 ZDHHC4

Column: Table_3.xlsx-Sheet1-Unnamed_39
Caption: Click here for additional data file
Genes (20): ASPNAT CACNA1H CHST12 EPHB3 EPHB4 ETV5 GFI1B GMEB2 HDAC9 HPN MCL1 PANK4 PHLDA2 PUF60 RGS4 RIPK2 RPL37 SELENOP SLC10A2 SYNRG

Column: Table_3.xlsx-Sheet1-Unnamed_40
Caption: Click here for additional data file
Genes (20): BAIAP3 CASC3 CCNE2 DENND3 EPO ETV5 HES4 LGALS4 MECOM POLN RADIL RAPGEF5 RXRG SELENOP SKP2 SLC15A1 SLCO4A1 SMCP SSNA1 ZNF195

Column: Table_3.xlsx-Sheet1-Unnamed_41
Caption: Click here for additional data file
Genes (19): EBAG9 EDF1 FGF12 GNAI1 IKZF3 LGALS7 MECOM MTX1 NICOL1 PAPOLB PRDM16 RASSF7 RHBDL1 SDHC SKP2 SLC1A3 SOX1 STMN3 ZC3H3

Column: Table_3.xlsx-Sheet1-Unnamed_42
Caption: Click here for additional data file
Genes (19): ARC CLIC3 EMC2 FAM20C FGF12 GHSR GNB2 IFITM1 KRT23 LRP3 MUC1 PIGQ RTEL1 SLAMF1 SLC1A3 TARS1 TFDP1 TRIL VWA1

Column: Table_3.xlsx-Sheet1-Unnamed_43
Caption: Click here for additional data file
Genes (20): ARL4A BOP1 BRSK2 GHSR GNG11 GP5 GTF3C5 MAG NADK NPR1 RBAK RIMS2 SOCS7 SOX18 SRD5A1 SYNGR3 TPP2 TRIO UAP1 ZNF732

Column: Table_3.xlsx-Sheet1-Unnamed_44
Caption: Click here for additional data file
Genes (19): GNGT1 GP5 GPNMB GTF3C4 GYG1 INTS15 MAP3K10 MMEL1 NHERF2 PDZK1 PTDSS1 RAPGEFL1 SCRIB TARS1 TSPAN32 UCHL3 UCK2 YTHDF1 ZBTB35

Column: Table_3.xlsx-Sheet1-Unnamed_45
Caption: Click here for additional data file
Genes (19): ADAMTSL2 AGR2 CDK12 CEACAM6 FBXL6 GPR22 GYG1 HRG LIME1 MICALL2 OR4F5 PI4KB RAB11FIP3 RIDA SEMA5A TRIO TSSC4 USF1 ZIC2

Column: Table_3.xlsx-Sheet1-Unnamed_46
Caption: Click here for additional data file
Genes (18): CPQ FBXL18 GRM3 HES1 HRG IFITM3 IFT140 IGF2BP3 KRT20 NFKBIB OPLAH OSMR PKLR PPP1R26 STK24 TAGLN2 UCKL1 ZBTB35

Column: Table_3.xlsx-Sheet1-Unnamed_47
Caption: Click here for additional data file
Genes (19): COMMD5 CUL4A CWC25 DEAF1 GID8 GTF2I HES1 IL1RAP MORN1 NPHS1 NUP155 NUP42 POP1 PRKAB2 RGS5 SEC16A SEMA5A TELO2 TTYH3

Column: Table_3.xlsx-Sheet1-Unnamed_48
Caption: Click here for additional data file
Genes (18): CPSF1 CPTP GSDMB HIBADH IFITM2 IL12A IL1RAP IRS2 MARCHF6 NUBP2 OSMR PCMTD2 PEA15 PEPD PSMB4 TUBB4B USP42 ZFPM2

Column: Table_3.xlsx-Sheet1-Unnamed_49
Caption: Click here for additional data file
Genes (18): B4GALT3 BASP1 CBX3 FXYD1 HGF IL12A KNG1 MRGBP MSLN NUP155 OR4F16 PLXDC1 PSMD4 PSMG3 RAD54B SCEL UBAC1 ZFTRAF1

Column: Table_3.xlsx-Sheet1-Unnamed_50
Caption: Click here for additional data file
Genes (18): ARFGAP1 ARHGAP23 CCNL2 CD84 CHLSN DCAF13 FXYD3 HIP1 KNG1 KPNA4 MARCHF6 OLFM1 PAIP1 PROZ RAB13 SNX13 STUB1 VPS28

Column: Table_3.xlsx-Sheet1-Unnamed_51
Caption: Click here for additional data file
Genes (19): AGFG2 AGPAT2 ARHGEF7 BASP1 CARD11 FCGR2C HGH1 KPNA4 LPP MRPL28 MRPS30 PKP3 POLR2I RFX5 RNF19A SLC2A4RG SOSTDC1 SRCIN1 TAS1R3

Column: Table_3.xlsx-Sheet1-Unnamed_52
Caption: Click here for additional data file
Genes (19): ATAD3B CDC16 DEDD ENTR1 HSPB1 KRTAP1-3 LPP OSBPL3 PAIP1 PSMC4 RORC SIRT3 SUB1 TBL3 THEM6 TM4SF1 TNRC18 VIRMA ZNF512B

Column: Table_3.xlsx-Sheet1-Unnamed_53
Caption: Click here for additional data file
Genes (18): ADAMTS4 C11orf21 CCT5 CLDN10 COL20A1 EXOSC4 IFRD1 KRTAP1-1 MBNL1 MRPS30 NOXA1 PLEKHN1 PSMD8 RGS22 RNPS1 RPS27 TM4SF1 TSPAN13

Column: Table_3.xlsx-Sheet1-Unnamed_54
Caption: Click here for additional data file
Genes (18): BZW2 ITGBL1 KRTAP9-9 LAMB1 LY6K MAPK8IP3 MBNL1 MELTF MRPS12 NOS1AP PDZD2 PERM1 S100A1 SLC17A9 SUB1 TRPM5 WDR5 ZFAND2A

Column: Table_3.xlsx-Sheet1-Unnamed_55
Caption: Click here for additional data file
Genes (17): CFAP74 COX19 FBXL7 KRTAP4-6 LIMK1 MELTF MLF1 NR1I3 PABPC1 RPS16 S100A2 SLC39A4 SNX10 SPACA9 TENT4A TM9SF2 TPSD1

Column: Table_3.xlsx-Sheet1-Unnamed_56
Caption: Click here for additional data file
Genes (17): ADAMTS13 BET1L CCT5 DUSP12 FNDC11 KCNV1 KRTAP2-1 LRCH4 MLF1 MME NNT RPS19 S100A3 SLURP1 TBC1D4 TPSG1 TRA2A

Column: Table_3.xlsx-Sheet1-Unnamed_57
Caption: Click here for additional data file
Genes (18): ACAP3 ATF6 CACFD1 CEND1 GPC6 GPR146 KRTAP4-12 LRP12 MCM7 MME MUC4 PDZD2 PPDPF RAB26 RYR1 S100A4 SLC45A4 TTC33

Column: Table_3.xlsx-Sheet1-Unnamed_58
Caption: Click here for additional data file
Genes (19): AMACR AMZ1 BIRC7 CDHR5 CYCS DECR2 DNAJB9 FBXL7 KRTAP1-5 MBNL2 MUC4 NCSTN NDUFB5 RRM2B S100A5 SCN1B SLC2A6 UBE2J2 ZNF250

Column: Table_3.xlsx-Sheet1-Unnamed_59
Caption: Click here for additional data file
Genes (18): CFAP45 CPVL DNAJC5 FARP1 ICE1 KRTAP3-1 MAN1B1 MDH2 MTERF3 NDUFB5 NIPBL OPA1 PUSL1 PYCR3 S100A6 SNRPA TMEM184A TOLLIP

Column: Table_3.xlsx-Sheet1-Unnamed_60
Caption: Click here for additional data file
Genes (18): B3GALT6 BRAT1 C8orf33 CABLES2 CLDN11 KRTAP3-2 MET NNT OLFML2B OPA1 PIDD1 PMPCA RAI14 S100A7 SPRY2 SUPT5H TOMM7 ZNF706

Column: Table_3.xlsx-Sheet1-Unnamed_61
Caption: Click here for additional data file
Genes (18): ABCC4 CLDN11 FBXO4 KRTAP9-2 LYNX1 NELFB NPTX2 OR10J1 P2RY1 S100A8 SDK1 SOX8 TGFB1 TMEM106B TPRG1L TTC33 UBR5 ZGPAT

Column: Table_3.xlsx-Sheet1-Unnamed_62
Caption: Click here for additional data file
Genes (18): AMACR AZIN1 CDCA7L DROSHA FOXK1 HELZ2 KRTAP9-3 NRCAM NSMF P2RY1 PAK2 PNPLA2 POLR3K PRXL2B S100A9 TUBGCP3 TYROBP USP21

Column: Table_3.xlsx-Sheet1-Unnamed_63
Caption: Click here for additional data file
Genes (19): ACTRT2 BHLHE23 DCAF8 GPSM1 KLHL7 KRTAP9-8 MMD2 MSRB1 NIPBL OCM2 OTUD6B PAK2 PCYT1A PHRF1 PIBF1 S100A10 SLC52A2 TAS2R1 USF2

Column: Table_3.xlsx-Sheet1-Unnamed_64
Caption: Click here for additional data file
Genes (18): DAGLB F11R GNG13 GSDMD KRTAP17-1 MIB2 NKAIN4 ORC5 PCYT1A PDP1 PFN2 RAI14 S100A11 SIGIRR SLC45A2 STK31 TNFSF13B ZFP36

Column: Table_3.xlsx-Sheet1-Unnamed_65
Caption: Click here for additional data file
Genes (18): ANKMY2 CCZ1B ESRP1 FBXO4 GBGT1 HSD17B7 LUC7L PFN2 PPP1R1B RIC8A RXFP3 S100A12 SAMD11 SERPINE1 SERPINI1 SOX21 ZNF146 ZNF696

Column: Table_3.xlsx-Sheet1-Unnamed_66
Caption: Click here for additional data file
Genes (17): ARHGAP39 CASKIN1 DROSHA EPS8L2 GATA5 KLF12 MIA NPVF OXR1 PCOLCE S100A13 SERPINI1 SERPINI2 SLC29A4 TBC1D3F UFC1 ZFR

Column: Table_3.xlsx-Sheet1-Unnamed_67
Caption: Click here for additional data file
Genes (18): CALML6 CD244 CHID1 CRAMP1 DPF1 HYCC1 LAPTM4B MIEN1 PDK4 PIK3CA RASA3 RETREG1 RSPH10B SERPINI2 SHC1 TAS2R1 ZBTB46 ZNF34

Column: Table_3.xlsx-Sheet1-Unnamed_68
Caption: Click here for additional data file
Genes (16): DZIP1 FAAP20 LTBP4 MRPL45 OTULINL PIK3CA PLD1 RAB40C SAMD10 SCIN SHARPIN SLC25A22 SLC26A4 SLC45A2 SPRR1A TMCO1

Column: Table_3.xlsx-Sheet1-Unnamed_69
Caption: Click here for additional data file
Genes (18): ABHD16B ATAD3C CCDC126 DIS3 DUSP23 EPPK1 FCGBP KRTAP4-4 MTMR12 PEX1 PGAP6 PGGHG PIP4P2 PLD1 POLR2H RXFP3 SPRR1B UNCX

Column: Table_3.xlsx-Sheet1-Unnamed_70
Caption: Click here for additional data file
Genes (16): ARHGEF1 CDK14 CHTF18 ITLN1 MALSU1 MYO16 NDOR1 PLOD2 PPP1R2 PTDSS2 SCRT1 SPRR2A SYBU TNS4 WDR70 ZFR

Column: Table_3.xlsx-Sheet1-Unnamed_71
Caption: Click here for additional data file
Genes (19): ABCB1 BRIX1 ELFN1 FBXL20 INTS8 MAF1 MLST8 MOB2 MYCBP2 PDCD5 PHPT1 PLS1 PRKCI RBBP8NL RETREG1 SLAMF8 SPMIP4 SPRR2B TTLL10

Column: Table_3.xlsx-Sheet1-Unnamed_72
Caption: Click here for additional data file
Genes (17): ABCB4 AGR3 ANAPC2 ATP11A C5orf22 DYRK1B ENY2 GRID2IP KRTAP9-4 LSM14B MASP1 OTULINL PARP10 PLSCR1 RHBDF1 SYT8 VANGL2

Column: Table_3.xlsx-Sheet1-Unnamed_73
Caption: Click here for additional data file
Genes (18): ANKH CIAO3 CIMAP1A DPP7 IGSF9 KLHL17 KRTAP4-1 LKAAEAR1 MCF2L MTMR12 NECAB1 NUMBL PIK3CG POLR2H PSMD2 SPRR2D TIGD5 VWDE

Column: Table_3.xlsx-Sheet1-Unnamed_74
Caption: Click here for additional data file
Genes (15): CCL28 DOCK9 KCNK6 KRTAP4-5 NSUN2 OBP2B OSBPL5 PLEKHF2 PPP1R16A PPP1R2 PRPS1L1 PTX3 SLAMF7 SPRR2E TMEM240

Column: Table_3.xlsx-Sheet1-Unnamed_75
Caption: Click here for additional data file
Genes (18): C20orf204 CADM3 GMFG KRTAP4-3 LRRC56 NIPAL2 OBP2A PMS2 POLR1F PRDM9 PRKCI RAP2B SPRR2F TGDS TMEM52 TPSB2 WDR70 ZNF251

Column: Table_3.xlsx-Sheet1-Unnamed_76
Caption: Click here for additional data file
Genes (16): AGRN BAALC BRIX1 GARRE1 GOLPH3 HS3ST6 KIFC2 KRTAP4-2 MASP1 MRGPRE MRPS2 NECTIN4 RARRES1 SLITRK5 SP8 SPRR2G

Column: Table_3.xlsx-Sheet1-Unnamed_77
Caption: Click here for additional data file
Genes (13): C1QTNF12 C5orf22 EGFL7 FBXL3 GRHL2 KRTAP3-3 NAPRT NUF2 PDIA2 PSMD2 RFC4 SPRR3 TMEM267

Column: Table_3.xlsx-Sheet1-Unnamed_78
Caption: Click here for additional data file
Genes (16): AGXT2 ANKH FBXW5 HES5 JAZF1 KRTAP2-4 OXGR1 POLR2J PTX3 SCGB1C1 SLC25A32 SLC33A2 TOMM40L UBA2 UNKL VPS72

Column: Table_3.xlsx-Sheet1-Unnamed_79
Caption: Click here for additional data file
Genes (16): CCL28 CPLANE1 DCSTAMP FCRLA NDFIP2 NLRP6 PAK4 PGAP3 PON1 RAP2B RHPN1 RNF223 RPL35A THBS3 THSD7A TOR4A

Column: Table_3.xlsx-Sheet1-Unnamed_80
Caption: Click here for additional data file
Genes (15): BIVM EXD3 FASTKD3 LMF1 OCM ORMDL3 PON2 PRDM9 PRR15 RARRES1 SLAMF9 TCHH TMEM147 TOP1MT TRA2B

Column: Table_3.xlsx-Sheet1-Unnamed_81
Caption: Click here for additional data file
Genes (15): ANTKMT FERD3L GOLPH3 LYPD2 NCALD PIGM PON3 RABAC1 RABL6 RFC4 SHOX2 SLC9D1 SPEF2 TPM3 ZPBP2

Column: Table_3.xlsx-Sheet1-Unnamed_82
Caption: Click here for additional data file
Genes (15): ADAMTS12 ADCK5 ARGLU1 GJD3 IGSF8 INPP5E LMNTD2 MRPS34 POR RSPH10B2 SI SPINT2 TMEM267 TUFT1 UTP23

Column: Table_3.xlsx-Sheet1-Unnamed_83
Caption: Click here for additional data file
Genes (16): AGXT2 ANKRD65 DCUN1D2 DLL3 H2AC18 KRT222 METRN NPDC1 NUDCD1 PPP1R3A ROPN1L RPL35A SIAH2 SLAMF6 TMEM196 TSNARE1
